Paper: PMC5814564
Gene lists read by software from the paper's tables and supplementary files (Rummagene). Names were converted to human gene symbols, whatever the organism studied; row order is not kept.

Column: 41598_2018_21514_MOESM6_ESM.xlsx-Sheet1-Unnamed_15
Caption: Dataset 5
Genes (1028): A3GALT2, ABCC3, ABCD1, ABCG1, ABHD4, ABLIM2, ABR, ABTB1, ACLY, ACOT11, ACSF3, ACSS1, ACTN1, ACTRT2, ADAD2, ADAM11, ADAM33, ADAMTS13, ADAMTS14, ADAMTS7, ADAR, ADCY3, ADCYAP1R1, ADGRB2, ADGRE5, ADRA1D, ADRA2B, ADRA2C, ADSS1, AGPAT3, AHCY, AIF1L, AJAP1, ALAD, ALAS1, ALDH3B2, ALG10, ALLC, ALOX12B, ALPL, ALPP, ANGPT4, ANGPTL4, ANGPTL8, ANK1, ANKRD33, ANKRD63, ANO7, ANTXRL, AP3D1, AP5B1, APOBEC3A, APOBEC3F, APOD, APOM, ARC, ARFGAP1, ARHGAP36, ARHGAP39, ARHGAP40, ARHGEF10L, ARHGEF18, ARID3A, ARID5A, ARK2C, ARL5C, ARL8A, ARMC5, ARRB1, ASAH2B, ASS1, ATAD2B, ATAD3A, ATF5, ATOH8, ATP6V0A1, B9D1, BAIAP2L2, BAK1, BAP1, BARHL2, BCL7A, BMP8A, BOP1, BRAT1, BTG2, BTRC, C10orf105, C14orf180, C1QB, C2CD4C, C3orf22, C8orf74, CA14, CA7, CABP4, CACNA2D4, CALCOCO1, CALM3, CALML5, CAMK2A, CAMKK1, CAMP, CAPN11, CAPN8, CARD10, CARD14, CARD9, CASZ1, CATSPERQ, CBS, CC2D1B, CCDC154, CCDC174, CCDC27, CCDC74A, CCDC74B, CCDC85C, CCDC88B, CCL17, CCL25, CCNI2, CCNQ, CCT8L2, CCZ1B, CD22, CD247, CD300E, CD320, CD40, CD82, CD93, CDC34, CDC42EP1, CDC42EP2, CDC42EP4, CDCA8, CDH1, CDH22, CDH23, CDH5, CDK18, CDK5R1, CDON, CDX1, CEACAM21, CEACAM7, CEBPA, CENPX, CEP164, CEP295NL, CERCAM, CERK, CFAP184, CHAC1, CHADL, CHAT, CHD3, CHD5, CHID1, CHPF2, CHRDL2, CHRNB4, CHST1, CHST14, CHST8, CIAO3, CIB1, CIBAR2, CIMIP2B, CIMIP2C, CIROZ, CLCN7, CLEC4G, CLIP2, CLK3, CNTNAP1, COL13A1, COL15A1, COL16A1, COL18A1, COL23A1, COL26A1, COL8A2, COMMD5, COMT, CORO2B, CORO7, CPAMD8, CPLX1, CPLX2, CRAMP1, CRHR1, CRHR2, CRIP2, CRMP1, CSF1, CSF2, CSF2RB, CTBP2, CTCF, CTNNA1, CTTN, CUEDC1, CUL7, CUX2, CXXC5, CYB561D2, CYP1A1, CYP21A2, CYP26B1, CYP2D6, CYP46A1, DAB2IP, DAG1, DAZAP1, DBH, DDB1, DDIT4, DDOST, DDX25, DEDD2, DEF6, DENND2A, DEPP1, DGCR6L, DGKZ, DHH, DIP2C, DIPK1B, DISP3, DLEC1, DLG3, DLGAP2, DLGAP4, DLX4, DMBT1, DMWD, DNAL4, DOK3, DOT1L, DPAGT1, DPF1, DPF3, DPP9, DRAXIN, DRD5, DRGX, DSCAML1, DTYMK, DUSP4, DUSP5, DYSF, EBF3, EBF4, ECE2, EDN2, EEIG1, EFHD2, EFNB1, EGR3, EGR4, EHD1, ELFN1, ELL, ELN, ELOB, ELOVL1, EMID1, EMX1, EN2, ENG, ENGASE, EPAS1, EPHA2, EPHB1, EPHX3, ERFE, ESRP2, ESYT1, EVA1B, EVPL, EVPLL, EVX2, FA2H, FAAH, FAM131B, FAM151A, FAM181A, FAM222A, FAM241B, FAM53A, FBN3, FBXW5, FCHO1, FCMR, FCSK, FGF17, FGF18, FGR, FHOD1, FLRT1, FLT1, FLYWCH1, FLYWCH2, FOS, FOSL1, FOXN1, FOXS1, FRMD1, FRMPD3, G6PC3, GAA, GABBR2, GABRE, GABRQ, GAL, GATA3, GATA4, GATA5, GATAD2B, GATD3, GBX1, GDPD5, GET4, GFOD2, GGA1, GGTLC2, GHRHR, GINS1, GIT1, GLI2, GNA11, GNAI2, GNB3, GOLGA6A, GOLGA6D, GOLGA6L10, GOLGA6L7, GOLGA7B, GOLT1A, GP9, GPAT2, GPC1, GPER1, GPR137B, GPR142, GPR153, GPR162, GPR55, GPR78, GPX3, GRAMD1B, GRAP, GRID1, GRIK3, GRIP2, GRM2, GRM4, GSC, GSE1, GSG1L, GSTP1, GSTT2B, GSTZ1, GTF2I, GTPBP1, GUCA2A, H6PD, HAP1, HAPLN3, HCN4, HDAC7, HECTD3, HELZ2, HGS, HINT2, HIVEP3, HK3, HLA-C, HMOX2, HMX1, HOXC10, HRAS, HS6ST1, HSD17B1, HSPA4, HTR6, HTRA3, HUNK, ICOSLG, IDH2, IER2, IER5, IFFO2, IFITM10, IFRD2, IGDCC3, IGLL1, IGLL5, IGSF22, IGSF9B, IL12RB1, IL17C, IL2RB, IL32, IL40, IL6R, IMPDH1, INAVA, INCENP, INPP5K, INSIG1, INSRR, IQSEC1, IRS1, IRX2, IRX3, IRX6, ISCA2, ISG20, ITGA5, ITGAD, ITGAE, ITGB2, ITGB4, ITGB7, ITPKA, JDP2, JPH3, KANK3, KASH5, KCNF1, KCNG2, KCNJ11, KCNK3, KCNK5, KCNN3, KCNQ2, KCNQ4, KCTD5, KDELR3, KDM4A, KDM4B, KDM8, KHNYN, KIF1A, KIF21B, KIF26A, KIF7, KISS1, KLF13, KLHL29, KLHL30, KLHL35, KLK15, KMT2D, KRABD3, KRT15, KRT71, KRT79, KRT80, KRT81, KRT85, KRTAP5-11, KRTAP5-6, L1CAM, LAMC3, LAMP1, LASP1, LAT, LCAT, LDB3, LDLRAD2, LETM1, LGALS3BP, LGR6, LHFPL4, LHPP, LIMK1, LINGO1, LINGO4, LMO1, LMX1B, LOC102724652, LRFN2, LRP5, LRP8, LRRC32, LRRC71, LRRC75A, LRRN2, LTBP2, LTK, LY6H, LYPD5, LZTS1, MAB21L4, MACROH2A2, MAD1L1, MAD2L2, MAFB, MAG, MAGED2, MAN2B2, MAP1A, MATK, MCF2L, MCM5, MDFI, MEA1, MEF2A, MEGF11, MELTF, MEN1, MEX3C, MFGE8, MFSD12, MFSD6L, MGAT5B, MLN, MMP15, MMP19, MN1, MPO, MPRIP, MPZ, MRI1, MRM1, MROH2A, MROH5, MRPS18A, MS4A10, MSI1, MTCL2, MTFR1L, MTPAP, MVK, MYBPC2, MYBPH, MYEOV, MYL7, MYO15A, MYO15B, MYO18A, MYOG, MYOM3, MYT1, NALF2, NAT10, NCCRP1, NCKAP5L, NCOR2, NCR2, NDRG2, NDRG4, NECAB2, NECTIN1, NEK6, NEUROG1, NFAM1, NFATC1, NFATC4, NFIC, NHERF4, NHSL2, NINJ1, NKD1, NKX1-1, NKX6-2, NOL4L, NOS2, NOTCH4, NOTUM, NPAS1, NPAS4, NPR1, NPTX2, NPTXR, NR1H3, NR2C2AP, NR6A1, NRN1L, NSG1, NSUN5, NTMT1, NTNG2, NTRK1, NUDT1, NUP214, NUTM2A, OBSL1, OCEL1, ODAD1, OLFM1, OPN1LW, OR2H2, OR56A3, ORAI2, OSBPL2, OST4, OTOF, OTOP3, OXER1, PADI1, PAPOLA, PAPOLB, PAX2, PAX3, PAX4, PAX7, PCBD1, PCDH19, PCDHGC5, PCGF3, PCK2, PCSK9, PDE4A, PDGFB, PDIA5, PDXP, PDZD4, PEMT, PEPD, PFN3, PGF, PHACTR3, PHLDB1, PHYKPL, PI16, PIF1, PIGG, PIGH, PIGQ, PIGZ, PIP4K2C, PISD, PITPNM3, PJA1, PKP1, PLA2G15, PLA2G4D, PLA2G6, PLCD1, PLCD3, PLEKHG6, PLIN3, PLIN4, PLOD3, PLSCR3, PLXNA1, PMEPA1, PNMA1, PODXL, POLL, POLR2J, POLR3E, POP4, POU2F3, POU4F2, PPARD, PPARGC1B, PPCDC, PPIF, PPIL6, PPL, PPM1F, PPP1R27, PPP2R2C, PPP6R1, PPY, PRDM11, PRDM15, PREX1, PRIMA1, PRKAG2, PRKCZ, PRMT1, PROB1, PRPF40B, PRSS21, PSAP, PSAPL1, PSCA, PSMB1, PSMC3, PSME3IP1, PTCH1, PTCH2, PTP4A3, PTPN20, PTPN23, PTPRA, PTTG1IP, PXDN, PXYLP1, PYGB, QTGAL, RAB11FIP4, RAET1G, RAET1L, RAI1, RALGDS, RAP1GAP, RASAL1, RASD2, RASGEF1A, RASL10B, RASSF2, RASSF5, RBBP8NL, RBFOX3, RBM19, RBM38, RBM42, REC8, REEP2, RELT, RESP18, RET, RGL4, RGMA, RGS12, RGS3, RHBDD3, RHBG, RHO, RHOF, RIMBP3, RIMS3, RIN3, RING1, RNF130, RNF26, RNF4, RNF44, RNH1, ROBO3, ROBO4, ROPN1, RPL26L1, RPL29, RPL38, RPP25, RPS21, RPS6KA1, RPS6KL1, RPTOR, RSPH14, RSPO4, RTKN, RTL5, RUNX2, RUNX3, RXFP4, SAC3D1, SACK1G, SALL3, SAPCD2, SASH3, SBSN, SCAF1, SCARA5, SCN4A, SCNN1A, SDC1, SDK2, SDSL, SELENOO, SEMA3G, SEMA4A, SEPTIN3, SEPTIN9, SETD1A, SEZ6, SEZ6L2, SFRP5, SFTA2, SGSM2, SH2B2, SH2B3, SH3BGRL3, SH3BP1, SH3GL1, SH3TC1, SHANK2, SHF, SHFL, SHH, SHISAL1, SIGLEC11, SIGLEC16, SIGLEC8, SIK1, SIVA1, SIX3, SKI, SLC12A5, SLC16A2, SLC25A10, SLC25A41, SLC25A45, SLC25A51, SLC26A9, SLC29A3, SLC2A6, SLC38A10, SLC39A3, SLC41A1, SLC43A2, SLC45A3, SLC49A3, SLC4A9, SLC52A2, SLC5A10, SLC5A9, SLC60A1, SLC66A2, SLC66A3, SLC6A1, SLC6A12, SLC6A18, SLC6A3, SLC6A7, SLC7A10, SLC9A1, SLCO2B1, SLFNL1, SLX9, SMAD6, SMARCD3, SMIM22, SMIM5, SMOX, SMPD1, SNAPC4, SNED1, SOX13, SOX3, SPATA31D1, SPATA31E1, SPINDOC, SPINT1, SPMIP1, SPMIP6, SPN, SPOCK2, SPSB1, SPTB, SREBF1, SRPRB, SRRM3, SSNA1, SSR4, ST3GAL1, ST3GAL4, STARD3, STARD8, STK11, STK25, STK32C, STMN4, STRA6, STX10, STX1B, SUGP1, SULT1A2, SULT4A1, SUSD2, SUV39H1, SV2A, SYNDIG1L, SYNE4, SYNGR1, SYNPO, SYT3, TACC3, TAF1B, TAF4, TAFA5, TAOK2, TAS1R2, TBATA, TBC1D14, TBC1D28, TBX21, TBX3, TBX4, TCF20, TCF7, TCP11, TEP1, TET3, TEX22, TEX264, TEX35, TFAP2E, TFCP2L1, TFF3, TFPT, TGM2, TGOLN2, THAP11, THAP12, THOP1, THY1, TIFAB, TJAP1, TJP3, TLE2, TLE3, TLE6, TLX2, TMBIM1, TMC4, TMEM119, TMEM132E, TMEM147, TMEM150B, TMEM175, TMEM191B, TMEM191C, TMEM200B, TMEM235, TMEM270, TMEM37, TMEM63C, TMPRSS13, TMPRSS6, TNFRSF13B, TNIP1, TNNI1, TNS1, TOLLIP, TOMM40, TONSL, TOP1MT, TP53, TP53I11, TP53I13, TPD52L2, TPM4, TPPP, TPPP3, TPRN, TRABD2B, TRAF5, TRIB1, TRIM11, TRIM56, TRIM62, TRIM8, TRIOBP, TRMT44, TRPV6, TSC2, TSC22D3, TSKU, TSNARE1, TSPAN11, TSPAN14, TSPAN15, TSPAN17, TSPAN18, TSPAN9, TSSC4, TST, TTC34, TTC39A, TTC6, UBE2F, UBL4B, UBXN11, UCK1, UNC5A, USF2, USH1C, USP11, USP35, VAMP3, VAV2, VEGFA, VOPP1, VPS37B, VSIG8, VSIR, VSX2, WDR83, WNT11, WNT4, WNT7A, WNT7B, WNT9B, WWC1, XIRP1, XYLT1, YJEFN3, YKT6, ZBTB17, ZBTB7A, ZBTB7C, ZC3H12A, ZC3H12D, ZCCHC24, ZDHHC18, ZDHHC19, ZFP92, ZFYVE28, ZG16B, ZMIZ1, ZNF185, ZNF23, ZNF267, ZNF32, ZNF354C, ZNF423, ZNF444, ZNF469, ZNF486, ZNF496, ZNF517, ZNF519, ZNF629, ZNF747, ZNF76, ZNF92, ZP3, ZXDC

Column: 41598_2018_21514_MOESM6_ESM.xlsx-Sheet1-Unnamed_16
Caption: Dataset 5
Genes (1027): A3GALT2, ABCC3, ABCD1, ABCG1, ABHD4, ABLIM2, ABR, ABTB1, ACLY, ACOT11, ACSF3, ACSS1, ACTL10, ACTN1, ACTRT2, ADAD2, ADAM11, ADAM33, ADAMTS13, ADAMTS14, ADAMTS7, ADAR, ADCY3, ADCYAP1R1, ADGRB2, ADGRE5, ADRA1D, ADRA2B, ADRA2C, ADSS1, AGPAT3, AHCY, AIF1L, AJAP1, ALAD, ALAS1, ALDH3B2, ALG10, ALLC, ALOX12B, ALPL, ALPP, ANGPT4, ANGPTL4, ANGPTL8, ANK1, ANKRD33, ANKRD63, ANO7, ANTXRL, AP3D1, AP5B1, APOBEC3A, APOBEC3F, APOD, APOM, ARC, ARFGAP1, ARHGAP36, ARHGAP39, ARHGAP40, ARHGEF10L, ARHGEF18, ARID3A, ARID5A, ARK2C, ARL5C, ARL8A, ARMC5, ARRB1, ASAH2B, ASS1, ATAD2B, ATAD3A, ATF5, ATOH8, B9D1, BAIAP2L2, BAK1, BAP1, BARHL2, BCL7A, BLACAT1, BMP8A, BRAT1, BTG2, BTRC, C10orf105, C14orf180, C1QB, C20orf203, C2CD4C, C3orf22, C8orf74, CA14, CA7, CABP4, CACNA2D4, CALCOCO1, CALM3, CALML5, CAMK2A, CAMKK1, CAMP, CAPN11, CAPN8, CARD10, CARD14, CARD9, CASZ1, CATSPERQ, CBS, CC2D1B, CCDC154, CCDC174, CCDC27, CCDC74A, CCDC74B, CCDC85C, CCDC88B, CCL17, CCL25, CCNI2, CCNQ, CCT8L2, CCZ1B, CD22, CD247, CD300E, CD320, CD40, CD82, CD93, CDC34, CDC42EP1, CDC42EP2, CDC42EP4, CDCA8, CDH1, CDH22, CDH23, CDH5, CDK18, CDK5R1, CDON, CDX1, CEACAM21, CEACAM7, CEBPA, CENPX, CEP164, CEP295NL, CERCAM, CERK, CFAP184, CHAC1, CHADL, CHAT, CHD3, CHD5, CHID1, CHRDL2, CHRNB4, CHST1, CHST14, CHST8, CIAO3, CIB1, CIBAR2, CIMIP2B, CIMIP2C, CIROZ, CLCN7, CLEC4G, CLIP2, CLK3, CNTNAP1, COL13A1, COL15A1, COL16A1, COL18A1, COL23A1, COL26A1, COL8A2, COMMD5, COMT, CORO2B, CORO7, CPAMD8, CPLX1, CPLX2, CRAMP1, CRHR1, CRHR2, CRIP2, CRMP1, CSF1, CSF2, CSF2RB, CTBP2, CTCF, CTNNA1, CTTN, CUEDC1, CUL7, CUX2, CXXC5, CYB561D2, CYP1A1, CYP21A2, CYP26B1, CYP2D6, CYP2D7, CYP46A1, DAB2IP, DAG1, DAZAP1, DBH, DDB1, DDIT4, DDOST, DDX25, DEDD2, DEF6, DENND2A, DEPP1, DGCR6L, DGKZ, DHH, DIP2C, DIPK1B, DISP3, DLEC1, DLG3, DLGAP2, DLGAP4, DLX4, DMBT1, DMWD, DNAL4, DOK3, DOT1L, DPAGT1, DPF1, DPF3, DPP9, DRAXIN, DRD5, DRGX, DSCAML1, DTYMK, DUSP4, DUSP5, DYSF, EBF3, EBF4, ECE2, EDN2, EEIG1, EFHD2, EFNB1, EGR3, EGR4, EHD1, ELFN1, ELL, ELN, ELOB, ELOVL1, EMID1, EMX1, EN2, ENG, ENGASE, EPAS1, EPHA2, EPHB1, EPHX3, ERFE, ESYT1, EVA1B, EVPL, EVPLL, EVX2, FA2H, FAAH, FAM131B, FAM151A, FAM181A, FAM222A, FAM241B, FAM53A, FBN3, FBXW5, FCHO1, FCMR, FCSK, FGF17, FGF18, FGR, FHOD1, FLRT1, FLT1, FLYWCH1, FLYWCH2, FOS, FOSL1, FOXN1, FOXS1, FRMD1, FRMPD3, G6PC3, GAA, GABBR2, GABRE, GABRQ, GAL, GATA3, GATA4, GATA5, GATAD2B, GATD3, GBX1, GDPD5, GET4, GFOD2, GGA1, GGTLC2, GHRHR, GINS1, GIT1, GLI2, GNA11, GNAI2, GNB3, GOLGA6A, GOLGA6D, GOLGA6L10, GOLGA6L7, GOLGA7B, GOLGA8T, GOLT1A, GP9, GPAT2, GPC1, GPER1, GPR137B, GPR142, GPR153, GPR162, GPR55, GPR78, GPX3, GRAMD1B, GRAP, GRID1, GRIK3, GRIP2, GRM2, GRM4, GSC, GSE1, GSG1L, GSTP1, GSTT2B, GSTZ1, GTF2I, GTPBP1, GUCA2A, H6PD, HAP1, HAPLN3, HCN4, HDAC7, HECTD3, HELZ2, HGS, HINT2, HIVEP3, HK3, HLA-C, HMOX2, HMX1, HOXC10, HRAS, HS6ST1, HSD17B1, HSPA4, HTR6, HTRA3, HUNK, ICOSLG, IDH2, IER2, IER5, IFFO2, IFITM10, IFRD2, IGDCC3, IGLL1, IGLL5, IGSF22, IGSF9B, IL12RB1, IL17C, IL2RB, IL32, IL40, IL6R, IMPDH1, INAVA, INCENP, INPP5K, INSIG1, INSRR, IQSEC1, IRS1, IRX2, IRX3, IRX6, ISCA2, ISG20, ITGA5, ITGAD, ITGAE, ITGB2, ITGB4, ITGB7, ITPKA, JDP2, JPH3, KANK3, KASH5, KCNF1, KCNG2, KCNJ11, KCNK3, KCNK5, KCNN3, KCNQ2, KCNQ4, KCTD5, KDELR3, KDM4A, KDM4B, KDM8, KHNYN, KIF1A, KIF21B, KIF26A, KIF7, KISS1, KLF13, KLHL29, KLHL30, KLHL35, KLK15, KMT2D, KRABD3, KRT15, KRT71, KRT79, KRT80, KRT81, KRT85, KRTAP5-11, KRTAP5-6, L1CAM, LAMC3, LAMP1, LASP1, LAT, LCAT, LDB3, LDLRAD2, LETM1, LGALS3BP, LGR6, LHFPL4, LHPP, LIMK1, LINGO1, LINGO4, LMO1, LMX1B, LOC102724652, LRFN2, LRP5, LRP8, LRRC32, LRRC71, LRRC75A, LRRN2, LTBP2, LTK, LY6H, LYPD5, LZTS1, MAB21L4, MACROH2A2, MAD1L1, MAD2L2, MAFB, MAG, MAGED2, MAN2B2, MAP1A, MATK, MCF2L, MCM5, MDFI, MEA1, MEF2A, MEF2B, MEGF11, MELTF, MEN1, MEX3C, MFGE8, MFSD12, MFSD6L, MGAT5B, MLN, MMP15, MMP19, MMP23B, MN1, MPO, MPRIP, MPZ, MRI1, MRM1, MROH2A, MROH5, MRPS18A, MS4A10, MSI1, MTCL2, MTFR1L, MTPAP, MVK, MYBPC2, MYBPH, MYEOV, MYL7, MYO15A, MYO15B, MYO18A, MYOG, MYOM3, MYT1, NALF2, NAT10, NCCRP1, NCKAP5L, NCOR2, NCR2, NDRG2, NDRG4, NDUFA7, NECAB2, NECTIN1, NEK6, NEUROG1, NFAM1, NFATC1, NFATC4, NFIC, NHERF4, NHSL2, NINJ1, NKD1, NKPD1, NKX1-1, NKX6-2, NOL4L, NOS2, NOTCH4, NOTUM, NPAS1, NPAS4, NPR1, NPTX2, NPTXR, NR1H3, NR2C2AP, NR6A1, NRN1L, NSG1, NSUN5, NTMT1, NTNG2, NTRK1, NUDT1, NUP214, NUTM2A, OBSL1, OCEL1, ODAD1, OLFM1, OPN1LW, OR2H2, OR56A3, ORAI2, OSBPL2, OST4, OTOF, OTOP3, OXER1, PADI1, PAK6, PAPOLA, PAPOLB, PAX2, PAX3, PAX4, PAX7, PCBD1, PCDH19, PCDHGC5, PCGF3, PCK2, PCSK9, PDE4A, PDGFB, PDXP, PDZD4, PEMT, PEPD, PFN3, PGF, PHACTR3, PHYKPL, PI16, PIF1, PIGG, PIGH, PIGQ, PIGZ, PIP4K2C, PITPNM3, PJA1, PKP1, PLA2G15, PLA2G4D, PLA2G6, PLCD1, PLCD3, PLEKHG6, PLIN3, PLIN4, PLOD3, PLSCR3, PLXNA1, PMEPA1, PNMA1, PODXL, POLL, POLR2J, POLR3E, POP4, POU2F3, POU4F2, PPARD, PPARGC1B, PPCDC, PPIF, PPIL6, PPL, PPM1F, PPP1R27, PPP2R2C, PPP6R1, PPY, PRDM11, PRDM15, PREX1, PRIMA1, PRKAG2, PRKCZ, PRMT1, PROB1, PRPF40B, PRR23E, PRSS21, PSAP, PSAPL1, PSCA, PSMB1, PSMC3, PSME3IP1, PTCH1, PTCH2, PTP4A3, PTPN20, PTPN23, PTPRA, PTTG1IP, PXDN, PXYLP1, PYGB, QTGAL, RAB11FIP4, RAET1G, RAET1L, RAI1, RALGDS, RAP1GAP, RASAL1, RASD2, RASGEF1A, RASL10B, RASSF2, RASSF5, RBBP8NL, RBFOX3, RBM19, RBM38, RBM42, REC8, REEP2, RELT, RESP18, RET, RGL4, RGMA, RGS12, RGS3, RHBDD3, RHBG, RHO, RHOF, RIMBP3, RIMS3, RIN3, RING1, RNF130, RNF26, RNF4, RNF44, RNH1, RNPEPL1, ROBO3, ROBO4, ROPN1, RPL26L1, RPL29, RPL38, RPP25, RPS21, RPS6KA1, RPS6KL1, RPTOR, RSPH14, RSPO4, RTKN, RTL5, RUNX2, RUNX3, RXFP4, SAC3D1, SACK1G, SALL3, SAPCD2, SASH3, SBSN, SCAF1, SCARA5, SCN4A, SCNN1A, SDC1, SDK2, SDSL, SELENOO, SEMA3G, SEMA4A, SETD1A, SEZ6, SEZ6L2, SFRP5, SFTA2, SGSM2, SH2B2, SH2B3, SH3BGRL3, SH3BP1, SH3GL1, SH3TC1, SHANK2, SHF, SHFL, SHH, SHISAL1, SIGLEC11, SIGLEC16, SIGLEC8, SIK1, SIVA1, SIX3, SKI, SLC12A5, SLC16A2, SLC25A10, SLC25A41, SLC25A45, SLC25A51, SLC26A9, SLC29A3, SLC2A6, SLC38A10, SLC39A3, SLC41A1, SLC43A2, SLC45A3, SLC49A3, SLC4A9, SLC52A2, SLC5A10, SLC5A9, SLC60A1, SLC66A2, SLC66A3, SLC6A1, SLC6A12, SLC6A18, SLC6A3, SLC6A7, SLC7A10, SLC9A1, SLCO2B1, SLFNL1, SLX9, SMAD6, SMARCD3, SMIM22, SMIM5, SMOX, SMPD1, SNAPC4, SNED1, SOX13, SOX3, SPATA31C2, SPATA31D1, SPATA31E1, SPINDOC, SPINT1, SPMIP6, SPN, SPOCK2, SPSB1, SPTB, SREBF1, SRPRB, SRRM3, SSNA1, SSR4, ST3GAL1, ST3GAL4, STARD3, STARD8, STK11, STK25, STK32C, STMN4, STRA6, STX10, STX1B, SUGP1, SULT1A2, SULT4A1, SUSD2, SUV39H1, SV2A, SYNDIG1L, SYNE4, SYNGR1, SYNPO, SYT3, TACC3, TAF1B, TAFA5, TAOK2, TAS1R2, TBATA, TBC1D14, TBC1D28, TBX21, TBX3, TBX4, TCF20, TCF7, TCP11, TEP1, TET3, TEX22, TEX264, TEX35, TFAP2E, TFCP2L1, TFF3, TFPT, TGM2, TGOLN2, THAP11, THAP12, THOP1, THY1, TIFAB, TJAP1, TJP3, TLE2, TLE3, TLE6, TLX2, TMC4, TMEM119, TMEM132E, TMEM147, TMEM150B, TMEM175, TMEM191B, TMEM191C, TMEM200B, TMEM235, TMEM270, TMEM37, TMEM63C, TMPRSS13, TMPRSS6, TNFRSF13B, TNIP1, TNNI1, TNS1, TOLLIP, TOMM40, TONSL, TOP1MT, TP53, TP53I11, TP53I13, TPD52L2, TPM4, TPPP, TPPP3, TPRN, TRABD2B, TRAF5, TRIB1, TRIM56, TRIM62, TRIM8, TRIOBP, TRMT44, TRPV6, TSC2, TSC22D3, TSKU, TSNARE1, TSPAN11, TSPAN14, TSPAN15, TSPAN17, TSPAN18, TSPAN9, TSSC4, TST, TTC34, TTC39A, TTC6, UBE2F, UBL4B, UBXN11, UCK1, UNC5A, USF2, USH1C, USP11, USP35, VAMP3, VAV2, VEGFA, VOPP1, VPS37B, VSIG8, VSIR, VSX2, WDR83, WNT11, WNT4, WNT7A, WNT7B, WNT9B, WWC1, XIRP1, XYLT1, YJEFN3, YKT6, ZBTB17, ZBTB7A, ZBTB7C, ZC3H12D, ZCCHC24, ZDHHC18, ZDHHC19, ZFP92, ZFYVE28, ZG16B, ZMIZ1, ZNF185, ZNF23, ZNF267, ZNF32, ZNF354C, ZNF423, ZNF444, ZNF469, ZNF486, ZNF496, ZNF517, ZNF519, ZNF629, ZNF747, ZNF76, ZNF92, ZP3, ZXDC

Column: 41598_2018_21514_MOESM4_ESM.xlsx-Sheet1-Unnamed_16; 41598_2018_21514_MOESM4_ESM.xlsx-Sheet1-Unnamed_17
Caption: Dataset 3
Genes (5): ATM, BRCA2, C11orf65, N4BP2L1, ZAR1L

Column: 41598_2018_21514_MOESM3_ESM.xlsx-Sheet1-Supplementary_Dataset_2_Counted_the_mapped_reads_for_control_and_7OTD_library_on_the_γH2AX-positive_25_genes
Caption: Dataset 2
Genes (25): AHRR, CDH4, CRTC1, CST6, DKK3, FAIM2, GLI2, KAT5, LLGL1, MAP2K3, MYC, NOTCH1, RAB31, RASSF4, RET, RHOC, SAPCD2, SEPTIN9, SPI1, SRC, SREBF1, TOM1L2, VAV2, WNT3, WNT7A

Column: 41598_2018_21514_MOESM3_ESM.xlsx-Sheet1-Unnamed_16
Caption: Dataset 2
Genes (37): AHRR, BCDIN3D, CDH4, COMP, CRTC1, CSGALNACT2, CST6, DEPP1, DKK3, ENTPD2, FAIM2, GLI2, KAT5, LLGL1, MAP2K3, MYBPC3, MYC, NOTCH1, PPM1J, RAB31, RET, RHOC, RNASEH2C, SAPCD2, SARDH, SEC16A, SEPTIN9, SPI1, SRC, SREBF1, TAF4, TOM1L2, TXNDC2, VAV2, WNT3, WNT7A, ZNF22

Column: 41598_2018_21514_MOESM3_ESM.xlsx-Sheet1-Unnamed_17
Caption: Dataset 2
Genes (35): AHRR, BCDIN3D, CDH4, COMP, CRTC1, CSGALNACT2, CST6, DEPP1, DKK3, ENTPD2, FAIM2, GLI2, KAT5, LLGL1, MAP2K3, MYBPC3, MYC, NOTCH1, PPM1J, RAB31, RET, RHOC, RNASEH2C, SAPCD2, SARDH, SEC16A, SPI1, SRC, SREBF1, TOM1L2, TXNDC2, VAV2, WNT3, WNT7A, ZNF22
